Paper: PMC4278879
Gene lists read by software from the paper's tables and supplementary files (Rummagene). Names were converted to human gene symbols, whatever the organism studied; row order is not kept.

Column: ijmsv12p0078.nxml--Gene
Caption: The genotype distributions of five genes were shown in Table **2**  Genotype frequencies of CYP1A2, CYP2C9, CYP2C19, CYP2D6 and CYP3A5 in the Japanese population (n=1017)CYP1A2CYP2C9CYP2C19CYP2D6CYP3A5
Genes (5): CYP1A2 CYP2C19 CYP2C9 CYP2D6 CYP3A5
